Paper: PMC6913038
Gene lists read by software from the paper's tables and supplementary files (Rummagene). Names were converted to human gene symbols, whatever the organism studied; row order is not kept.

Column: 40104_2019_Article_403.nxml--Gene_Entrez
Caption: locus and 0.3% (11 loci) were classified as missense variants for BTAs 5 and 1**4**  Missense sequence variants concordant with the sires’ QTL status of the chromosomes (BTA) 5 and 14APRKDCPPDPFLRB1CC1RGS20RP1
Genes (26): ABTB3, ATP6V1H, BPIFC, CLXN, CRY1, H3-5, LYPLA1, MTERF2, OPRK1, PCMTD1, PPDPFL, PRDM4, PRKDC, PWP1, RB1CC1, RGS20, RP1, RTCB, SNTG1, SPIDR, ST18, SYN3, TCEA1, TMEM263, UBE2V2, XKR4

Column: 40104_2019_Article_403.nxml--Allele
Genes (5): PPDPFL, PRKDC, RB1CC1, RGS20, RP1
